Paper: PMC8085561
Source: Rummagene, which extracts columns of genes from supplementary tables. Genes are given as human symbols even where the study used another organism, and not in the table's order.

Column: fped-09-582816.nxml--Unnamed_9
Caption: in patient explanation and decision making. Aperts: pre-op and post-op. CT (Pt.4 in the **Table 1**)  Patient phenotype including clinical and molecular characteristicsGeneALPLTWIST1FGFR2NFREM1ALX4TCOF1SMCHD1TCF12TGFBR2SETD2
Genes (10): FREM1, TGFBR2, SETD2, TWIST1, TCF12, TCOF1, SMCHD1, FGFR2, ALPL, ALX4
